Source: Rummagene, which extracts columns of genes from supplementary tables. Genes are given as human symbols even where the study used another organism, and not in the table's order.

Genes (7): GAPDH, IL10, IL17A, IL17F, IL23A, IL4, IL6
Column: fimmu-16-1545468.nxml-Table_1-Gene

Paper: PMC11897576
